Source: Rummagene, which extracts columns of genes from supplementary tables. Genes are given as human symbols even where the study used another organism, and not in the table's order.

Genes (425): PCMT1, CPT1A, ARL1, ACTBL2, CCT3, DYNC1H1, CCT5, ACP1, PPM1B, SMG7, SVIL, LGALS1, RPLP1, ATP1A1, GPX1, CCDC47, PPA1, PCNA, TECR, PDIA3, CCT8, RPL13, RPSA, ALDH1A3, ATP5F1A, GCK, TNPO1, TPM1, ATP6V1H, TUBAL3, MTCH2, DNAJA2, TAF6, PHB1, SH3BP4, RRAS2, PSMC4, OAT, EEF1D, TOMM40, RPL7, CDC42, CAPZA1, LGALS3BP, CEP250, S100A6, HSD17B12, MYH10, TMED1, ALYREF, IDH2, USO1, ZNF157, SERPING1, BHMT, SIN3A, IQGAP1, FLNA, TIMMDC1, CTPS1, EIF4G1, PDLIM5, NEFL, EXOC1, ZMPSTE24, STK10, DDX5, FARSA, PXDN, TMOD3, CALR, SERBP1, RPS20, SSR4, KPNA2, RPL12, SSR3, TMPO, ANXA1, ARPC2, HMGCR, NEU1, CCT7, EHD4, ATP2A2, G6PD, CCDC180, PSMA3, PHB2, ARF5, PLOD2, TUBB6, PHGDH, RPL23, MTHFD1, SLC25A6, CYC1, KPNB1, YWHAE, IDH3G, ZNF292, THBS1, ARPC3, TARS1, CCT4, HSP90AB1, UQCRC1, HNRNPM, RPL34, SERPINF1, FASN, HNRNPA0, ACSL3, CCT2, BYSL, TMOD1, SLC3A2, EEF1G, NES, PSMD2, GFAP, WDR35, EHD1, MBOAT7, SLC25A3, SEC11A, HBZ, FAM81B, PPIA, EPRS1, MYO1C, ZCCHC17, EHD2, ATP5F1B, RPA1, ABCF2, DECR1, HNRNPA2B1, PPP1CA, GAPDH, HNRNPK, LARS1, YARS1, PKM, NPEPPS, NONO, RPS7, DNAH5, TMED10, RER1, SNRPF, CEP290, TRIP13, RAI14, CLU, PSMB5, CTNND1, MYL6, MRPS18C, FAM90A12, TCP1, KRT9, TMEM33, RPS16, IPO7, MVP, RPS19, LAMB1, RARRES2, RARS1, CAD, TRIP6, PCBP2, PGD, SCAMP3, PRSS3, UPP1, SRPX, HSPA5, RPL9, PSMA1, RPS3A, NEXN, ABCE1, TPM4, GLS, ARGLU1, RP9, SLC16A2, SRM, FDXR, OXSR1, NUCLEOLIN, PSMA5, IPO9, SNRPC, TIMM50, ATL3, SLC2A1, TUBB, RPS27, TIMP2, POLR2B, RPL27A, TKT, PSMB4, VCP, ZC3HAV1, AARS1, RAN, IDH1, STOML2, MYH14, HSP90B1, MYL6B, TUFM, HTRA1, MT-CO2, RPS21, PSMB2, RPS11, RPS12, UTS2, HYOU1, NPM1, DLC1, CTTN, SLC7A5, RAB21, RPL15, RBM39, RPS25, PDHB, TPI1, RPLP2, YWHAQ, SHROOM3, SAMHD1, RPL8, MYH9, PCLO, H4C1, HECTD1, EIF6, HSPB1, TOMM22, ABCF3, MYO16, PLEC, RAB32, RHEB, TUBB4A, CLPTM1, NUP93, GART, SEC22B, S100A3, ARPC1A, ACTR2, DNAJA1, RBBP6, OAF, PYGB, ALDH18A1, LIMA1, RPS2, PRKDC, RAB8A, RPS8, PKD2L1, CAPZB, EEF2, RB1CC1, C1QBP, STAT1, UTY, RPL38, HSPA9, ARPC5L, NNT, RHOG, MCM3, KRT17, RPS3, BAG2, PSMD3, MCM4, GRAMD4, NSF, XPO1, RPL23A, HM13, SLC1A5, FLOT2, TANGO6, RPL10A, HSPD1, OCIAD2, CFAP107, SLC16A1, GEMIN4, HACD3, PDIA6, PLBD2, ASNS, IDH3B, RNFT2, RPS27L, SEC61B, RPS14, PRPF6, SEC61A1, KRT1, SRP14, XPO7, RPS9, LPL, RPP30, POLR2H, ACOT7, GALK1, EPHA2, GCN1, DDOST, RPL31, ABCB9, RNF5, RPL18, SLC25A10, BMP1, MATK, COPB1, FARSB, PSMC1, IPO5, VARS1, RPS6, S100A10, DHX9, PRDX6, MYO5A, PA2G4, PSMA2, RACK1, CLIC1, TUBB3, IMMT, MPDU1, COLGALT1, GPD2, DCD, ELOC, MYH2, RPS15A, VIM, IMPDH2, EEF1B2, CHCHD3, AHCY, NAMPT, LRPPRC, MRPL16, FABP12, TNPO3, CEP112, BCAP31, CNIH4, RFC3, VAT1, RPL11, CSE1L, TFRC, NDUFB4, GANAB, ALDOB, TPM3, RPS13, MCM7, PSMD12, RPN2, RAB14, TYMS, CFL1, RPN1, RAB10, HNRNPU, RPS18, RPS17, UQCRC2, RPL14, HSP90AA1, RFC2, P4HB, U2AF1, TINAGL1, SLC25A11, MMP19, SLC16A3, SFXN1, ENO1, NDUFA10, ITGA3, PSMC5, ALDOA, NQO1, TUBB4B, ACTR3, GRID2, SERPINH1, CANX, RAB18, CAPZA2, LAP3, HADHB, DSP, ESYT2, PCOLCE, RPS28, PSMA4, ACADM, TAP1, PSMB3, PSMA6, PSMD6, RPS5
Column: 41467_2024_46720_MOESM6_ESM.xlsx-proteinGroups-Gene_names

Paper: PMC10943085
